Gene lists read by software from the paper's tables and supplementary files (Rummagene). Names were converted to human gene symbols, whatever the organism studied; row order is not kept.

Genes (16): ANAPC1, CACNB4, CDC25A, CDC6, CDCA4, CDKN1A, CLSPN, DLGAP5, GADD45G, GINS3, GINS4, IREB2, NAA35, RRM1, SMAD1, TGFB1
Column: IID3-8-568.nxml--Gene
Caption: iron regulation, and cell signaling and cell growth. This led to the identification of **1**  Significantly modulated genes following treatment with CP655CDC6DLGAP5CLSPNGINS4IREB2CDC25AANAPC1NAA35SMAD1MIR320ARRM1GINS3CACNB4CDKN1AGADD45GTGFB1CDCA4MIR503MIR99A

Paper: PMC7654408
